Paper: PMC6037378
Source: Rummagene, which extracts columns of genes from supplementary tables. Genes are given as human symbols even where the study used another organism, and not in the table's order.

Column: pone.0200394.s001.docx-0-Protein
Caption: previously described in detail elsewhere.[35] The remaining proteins were quantified using commercial immunoassay kits (**S1 Table**)  Summary of the immunoassays used in this study.(DOCX)  Click here for additional data file
Genes (10): CRP, FABP3, GFAP, GSTP1, IL10, MMP3, MMP9, NME1, PARK7, S100B
